Paper: PMC4633580
Source: Rummagene, which extracts columns of genes from supplementary tables. Genes are given as human symbols even where the study used another organism, and not in the table's order.

Column: srep15832.nxml--Transcript_ID
Caption: identified 66 genes that were differentially expressed in TNBC in each of the cohorts (**Table 1**)  66 common significantly altered genes comparing tumour vs normal samples in the study cohort, our second cohort and the TCGA cohortFold-Change(yes vs. TNBC normal)ABCA10ABCA6ABCA8ABCA9AGR2ANKRD30AANKRD30BANLNANP32EAPODAREGASPMATAD2BGNCALUCCT3CENPFCHMLCKS2COL14A1CXCL10CXCL11CXCL9DSC2ECT2EGR1FGF10FN1FREM1GPIHIST1H2BDHIST1H3FIGF1IL6STINHBAJAM2KIF11KPNA2LAMA2LIFRMEG3MELKMKI67MMEMYBL1NUSAP1OGNPDK4PRDX1PRR11RAD51AP1RBMS3SLC7A5SMC4SNRPD1SPARCL1SPP1STILSULF1TATTBC1D9TOP2ATPX2TSHZ2UBE2CUBE2T
Genes (65): MKI67 ABCA8 PDK4 GPI CKS2 EGR1 H3C7 APOD ASPM SMC4 PRR11 TAT ANLN AGR2 SPARCL1 NUSAP1 PRDX1 FREM1 JAM2 IGF1 INHBA LIFR ANKRD30A SPP1 BGN CALU IL6ST STIL AREG KIF11 ABCA10 COL14A1 RAD51AP1 SNRPD1 CXCL9 H2BC5 ABCA9 TPX2 MELK CCT3 ATAD2 SLC7A5 CXCL11 KPNA2 UBE2T OGN ABCA6 ANP32E FN1 MYBL1 CXCL10 MME CHML TBC1D9 DSC2 RBMS3 TSHZ2 FGF10 CENPF ECT2 UBE2C TOP2A SULF1 ANKRD30B LAMA2
